Paper: PMC11864952
Gene lists read by software from the paper's tables and supplementary files (Rummagene). Names were converted to human gene symbols, whatever the organism studied; row order is not kept.

Column: DataSheet2.csv--x
Genes (510): GABARAP, IL6, NR1H2, H2BC8, STAT2, H2BC3, IL13, SIRT3, TUG1, H2BC17, GBP3, ASIC1, ELAVL1, VDR, XIAP, DNMT3A, ADORA1, P4HA1, CHMP2A, FUS, CD55, LMNA, SSR1, SERPINB1, IL32, SOCS1, RBBP7, DDX3X, GABRG3, DGCR8, H3C12, GNA15, TRAF6, METTL3, H3C4, CAPN1, MKI67, NDUFA13, AXL, ELANE, HDAC6, FNDC4, VIM, H4C15, UBE2D2, NCR1, CHMP3, USP25, VPS4B, ICAM1, H2BC14, VEGFA, PANX1, TNFSF13B, EED, APOA1, ACE2, NLRP13, PGF, IFI27, FPR2, GSTO1, NEK7, IL1RN, NLRC4, IRF2, GGT1, NFE2L2, ATG5, STXBP3, TREM1, CGAS, IL37, CDC37, MRE11, UBR2, SCAF11, SLC4A2, SERPINH1, CD14, GZMB, CA1, GPX4, TRIM21, IL27, SUGT1, FKBP10, TNF, H3C13, VCAM1, H2BC11, H2BC13, CYCS, CHRFAM7A, FCGRT, RIPK3, HSP90AB1, METTL14, CHMP7, LCN2, H4C6, ZBP1, ROCK1, IL1B, CDK1, NEDD4, BNIP3L, GALNS, TAC1, H2AC18, ANXA1, CASP7, CNR1, CMA1, PTGS2, ZNF532, FMR1, TCEA3, H1-1, RSL1D1, TFAM, IL36G, CXCL8, BSG, USP14, STK4, H3C10, CCL5, SRPK1, H3C6, CUL4B, H4C11, ANO10, TXNIP, FGF5, RBMX, TFG, PAK2, WFDC12, TNFRSF11B, TRIM25, UTS2, AGER, SNIP1, CRTAC1, TFAP2A, ANLN, CALM1, AMIGO2, TLR3, IL17A, GSK3B, MAP3K20, ATG7, KIF23, SNRK, H2AC4, APOL1, PECAM1, ATOH8, USP24, IFI16, NOS1, UBE2D3, SUZ12, PCSK9, STING1, MMP9, H3-3B, COL2A1, ETS1, SDHB, LY96, CPTP, NFKBIA, CHI3L1, TLR2, DPP8, RPL7A, H2BC9, SIGLEC14, H2BC1, H2BC12, ATF6, CSTB, SLC46A2, MST1, NLRP9, SMC4, ACSM3, CYBB, FAT1, PTX3, IFIH1, RELA, HDAC2, H4C16, H3C15, BTK, PRMT5, CALM2, H2BC26, NOD2, FOXO3, HUWE1, H2BC6, PYDC2, MAPK11, H2AZ2, RAB5A, GBP1, MELTF, MYD88, BHLHE40, BIRC3, BTN3A1, BRCA1, YAF2, BCL6, PKN2, PINK1, AIM2, IRAK3, GSDMC, H2BC5, DHX9, PRIM2, LOC102724334, TRAF2, GABARAPL1, PRTN3, TSLP, ALK, H2AC8, PLAUR, H3C14, SIGLEC15, PROM2, CASP6, H2AC20, CASP8, EGFR, GJA1, IRGM, RPL3, DEPTOR, H2AC6, NLRP2, RASGRF1, USP9X, JUN, SMAD2, EPHA2, H4C5, DPEP1, DRD2, MELK, ULK1, YWHAZ, SLC16A4, USP8, TLR4, TET2, PRKN, PIF1, IRF1, IQGAP1, IKBKG, CPA3, NOS2, CDK9, PTEN, CHMP4A, CSNK1A1, ACTN4, GPER1, DNMT3B, POLA2, GATA1, S100A4, SQSTM1, IRF3, ADORA3, H2AX, EEF2K, USP18, HNRNPA2B1, PAH, RRBP1, TRIM31, PJVK, MAP3K7, H4C14, RPS19, SRP14, TRPM2, BECN1, H2BC4, TACR1, TRPA1, NLRP6, CD274, SEC22B, IL1A, MDM2, CTSG, IL36B, INPP5D, NOP56, RNF103-CHMP3, PRDM1, BNIP3, SYVN1, ERP44, CASP1, TIFA, MALT1, H4C2, E2F4, SIRT1, BAX, GSTP1, NFKB1, XPNPEP1, HSF1, GSDME, TUBB6, FLNA, CLEC3B, TOMM20, CDKN1B, USP48, EZH2, PRIM1, ANKLE2, PLA2R1, PTPN11, DUOX1, RBM26, SNRPN, CHMP4C, H2BC21, CHMP6, VTN, IL18, PLCG1, H3-3A, USP47, HSP90AA1, H4C9, NLRP7, GZMA, NR4A1, HNRNPC, TP63, IRF9, CALM3, CASP4, H1-5, H1-2, CHMP2B, IKZF1, IL18BP, PPARG, FTO, ADORA2A, H3C11, GSDMD, MAPK14, STXBP2, USF2, FOXP3, IL13RA2, H3C2, NLRP3, ALOX15, FGF21, APIP, HKDC1, H2AC19, GSDMA, H2BC15, H3C3, BRD4, MLKL, H2BC10, S100A12, PKM, H4C13, YWHAE, SIRT6, H4C3, APOE, RPL27A, POLA1, POP1, CRKL, VPS28, ANO6, H2AJ, PYCARD, ATP6AP1, APAF1, CASP5, H4C4, TP53, MIB1, H4C8, CARD8, CEBPB, STXBP1, CLEC5A, CHMP4B, ADORA2B, P2RX7, GAR1, CRYZL2P-SEC16B, S100A9, ABL1, CTSV, TLR8, DPP9, NLRP1, IGF2BP3, HSP90B1, PRF1, TRIM24, ANXA2, OSM, IFNB1, ZNF329, IKBKE, FNDC5, FSTL1, H2AC7, SERPINC1, H2AC14, ATG3, AHSA1, HMGB1, SETD7, NLRX1, H2AB1, AKT1, ZEB2, PEPD, NAIP, SESN2, H4C1, DHX8, ZDHHC1, DNMT1, LYST, TPM3, NINJ1, TIRAP, HTRA1, CAMP, UCP1, HP, STAT3, BST2, BRCC3, BAK1, TLR9, CITED2, GLMN, CASP9, STAT5A, SLC30A7, ADIPOQ, MEFV, BHLHE41, CASP10, MUC20, TREM2, CASP3, MPEG1, H2BC7, ORMDL3, PRKACA, H4C12, PPIC, MAP2K6, PDCD6IP, BIRC2, TRAF3, H3C8, S100A8, CHMP1A, BCL2, H3C1, PVALB, GSDMB, GBP5, FLOT1, TRIM64, FADD, PARP1, GBP2, NFS1, YTHDF2, PRG2, RIPK1, NOP2, HEATR5A, RBBP4, NOD1, LRPPRC, H3C7

Column: DataSheet3.csv--x
Genes (271): H3-3A, HTRA1, H4C1, IL17A, FGF21, DNMT3B, METTL3, DDX3X, ZEB2, AGER, PTPN11, H2AJ, TRAF2, ANXA1, SOCS1, IKZF1, IFI16, RPL27A, TP63, H2BC15, CD274, JUN, PEPD, ALK, TPM3, H2AC6, H2BC14, IQGAP1, PLAUR, TXNIP, CDKN1B, FADD, RBBP4, TSLP, BTK, VCAM1, NINJ1, TLR3, SUGT1, TFAM, NOS2, CASP7, NEDD4, PRMT5, IL1A, CAMP, ATG7, H2BC1, IL18, STAT3, PTGS2, ATOH8, AKT1, ROCK1, ADIPOQ, STAT5A, POP1, H2AC8, TLR4, CD14, SMAD2, CNR1, IKBKG, H2BC17, NFKBIA, IL1RN, RAB5A, BRCC3, GABARAP, RPS19, ATG5, HSP90B1, RIPK1, PCSK9, CYCS, FMR1, ATF6, H1-1, SSR1, BAK1, BCL6, GSTO1, CASP3, GSK3B, AIM2, LMNA, YWHAE, EED, UCP1, TUG1, PARP1, GAR1, UBE2D3, BECN1, GZMB, IFI27, CYBB, H2BC11, LCN2, APOL1, BRD4, MALT1, PRIM1, MAP3K7, TRAF6, ABL1, HUWE1, HDAC2, FOXO3, AHSA1, VIM, TAC1, IRF1, MIB1, YWHAZ, NFKB1, ANXA2, NOS1, XIAP, APOA1, H3C8, SDHB, TNFSF13B, OSM, PECAM1, FLNA, NLRP3, PRTN3, CSNK1A1, MMP9, TRIM21, RRBP1, BIRC3, GBP1, H2AZ2, TLR2, GJA1, SERPINH1, SEC22B, CASP1, CASP9, PRKN, RBBP7, H2AC14, H3C1, H2BC13, RELA, TNFRSF11B, H1-5, H2BC5, H2BC12, H2BC21, PRG2, IGF2BP3, TRIM24, CITED2, TP53, MAPK11, H1-2, CDK9, ELAVL1, SIRT1, CASP4, H4C9, GSTP1, BRCA1, PRDM1, EGFR, SQSTM1, CALM1, ETS1, CRKL, SIRT3, GGT1, PTEN, PINK1, TFAP2A, CAPN1, IL1B, H3C11, H2AX, HSF1, SIRT6, HDAC6, SRPK1, STK4, PAK2, H2AC4, H4C8, PPARG, LRPPRC, H4C13, GPX4, HSP90AA1, NOP2, EZH2, E2F4, DNMT3A, PRKACA, MKI67, TLR8, UBE2D2, TACR1, MAPK14, RPL3, PVALB, STING1, APAF1, H4C4, CCL5, USP9X, ICAM1, MRE11, VEGFA, H2BC3, IL6, MDM2, FTO, YTHDF2, FUS, BCL2, CUL4B, PRIM2, ULK1, NR1H2, H3C2, H3C3, HNRNPC, TNF, TIFA, IFNB1, H4C11, PRF1, CASP6, APOE, HMGB1, COL2A1, H3C7, HSP90AB1, CEBPB, FGF5, PLA2R1, AXL, HNRNPA2B1, EPHA2, CASP8, SUZ12, CDC37, FOXP3, IL13, TET2, BAX, H4C5, VDR, GSDMD, BHLHE40, TUBB6, PTX3, NFE2L2, DNMT1, SNIP1, NLRX1, SRP14, H2BC9, IRF3, NDUFA13, CHMP4B, RSL1D1, MAP2K6, H3C6, DHX9

Column: DataSheet4.docx-0-Gene
Genes (6): SQSTM1, APOA1, TNFRSF11B, IGF2BP3, EZH2, ANXA2

Column: DataSheet5.csv--Unnamed_0
Genes (68): IGF2BP3, H4C4, DNMT3A, H2BC17, MMP9, NDUFA13, DNMT1, CNR1, NOS2, H3C6, H2AX, H3C11, TSLP, TFAP2A, TRAF2, COL2A1, H3C2, EZH2, H4C9, H2BC9, PRIM1, H2BC15, ANXA2, H4C5, GBP1, IL1RN, TNFRSF11B, H1-2, PVALB, H2BC1, H4C1, LCN2, CD274, TLR3, ATOH8, SERPINH1, H1-1, CAMP, CD14, JUN, H2BC14, PRIM2, MAPK11, H4C8, BHLHE40, MKI67, AXL, ZEB2, TLR4, DNMT3B, SQSTM1, EPHA2, H2BC13, TACR1, IL1B, IL6, H1-5, H3C3, H2BC11, PTGS2, APOL1, H3C8, H2AC14, H2AC4, ADIPOQ, APOA1, CITED2, H2AC8
